Source: Rummagene, which extracts columns of genes from supplementary tables. Genes are given as human symbols even where the study used another organism, and not in the table's order.

Genes (17): ALB, CALR, CCT4, CMPK1, DIABLO, ECH1, EEF2, ENO1, GANAB, GSN, HSPB1, ISG15, SHMT2, STMN1, TBCA, TPD52, VDAC1
Column: marinedrugs-14-00158.nxml--Gene
Caption: positively identified by matrix assisted laser desorption/ionization-time of flight/time of flight (MALDI-TOF/TOF) mass spectrometry (**Table 1**)  Significant regulated proteins of HT-29 cells exposed to hierridin B compared with the control group (DMSO)CALRDIABLOTPD52-TBCASTMN1CMPK1ALBGSNGANABHSPB1ECH1ISG15ENO1SHMT2EEF2CCT4VDAC1

Paper: PMC5039529
